Paper: PMC11281404
Gene lists read by software from the paper's tables and supplementary files (Rummagene). Names were converted to human gene symbols, whatever the organism studied; row order is not kept.

Column: viruses-16-01161.nxml-Table_1-TRIMs
Genes (23): PML, TRIM14, TRIM16, TRIM17, TRIM21, TRIM24, TRIM25, TRIM27, TRIM28, TRIM29, TRIM31, TRIM32, TRIM34, TRIM39, TRIM4, TRIM40, TRIM44, TRIM5, TRIM63, TRIM65, TRIM67, TRIM7, TRIM72
